Source: Rummagene, which extracts columns of genes from supplementary tables. Genes are given as human symbols even where the study used another organism, and not in the table's order.

Genes (9): ACVR1 BMPR1A GAPDH MESP1 NKX2-5 POU5F1 RHOA ROCK1 TNNT2
Column: ijms-22-07015.nxml--Antibody
Caption: SYBR No-ROX Kit (Cat. #BIO-98005, Bioline, London, UK). The PCR primers are listed in **Table 2**  Quantitative reverse transcription polymerase chain reaction (qRT-PCR) primers used in this studyNKX2.5MEF2CTBX5GATA4TNNT2GAPDH

Genes (6): GAPDH GATA4 MEF2C NKX2-5 TBX5 TNNT2
Column: ijms-22-07015.nxml--Gene_Name

Paper: PMC8267745
